Gene lists read by software from the paper's tables and supplementary files (Rummagene). Names were converted to human gene symbols, whatever the organism studied; row order is not kept.

Genes (22): TLR2 ODC1 BRCA2 EIF3H TLR4 MELTF LAMA5 PLA2G2A HIC1 SMAD7 DUSP10 BMP2 TGFBR2 RHPN2 MYNN BMP4 CCND1 PKHD1 POLE GOLGA5 CDH1 EXO1
Column: CG-18-341.nxml--Unnamed_1

Paper: PMC5635618
